Paper: PMC2881110
Source: Rummagene, which extracts columns of genes from supplementary tables. Genes are given as human symbols even where the study used another organism, and not in the table's order.

Column: 1755-8794-3-14.nxml--Down-regulated_genes
Caption: A total of 81 clones from the Hep-**2**  Information on biological processes based on Gene OntologyS100A6, FN1FOSL1RPL37A, RPL7, RPL19, RPL27A, RPLP0CTSBTPT1FN1S100A6, FOSL1COL1A1ERGIC3, STX4PRPF3CIZ1, POLE4
Genes (6): COL1A1, CTSB, FN1, FOSL1, PRPF3, TPT1
